Paper: PMC9859939
Gene lists read by software from the paper's tables and supplementary files (Rummagene). Names were converted to human gene symbols, whatever the organism studied; row order is not kept.

Column: v1.xml-Table_2-Post-24hrs_vs_control_All_skin_types
Genes (8): BCL2A1, TYRP1, MLANA, SLC24A5, CLCA4, TYR, CCL18, PMEL

Column: v1.xml-Table_2-Unnamed_4
Genes (7): PMEL, CCL18, COMP, DCT, MLANA, TYR, TYRP1
